Paper: PMC11098952
Gene lists read by software from the paper's tables and supplementary files (Rummagene). Names were converted to human gene symbols, whatever the organism studied; row order is not kept.

Column: mmc1.docx-0-Supplemental_Table_1_UGT_Assay_Conditions; mmc1.docx-1-Supplemental_Table_2_MRM_Transitions
Genes (6): UGT1A1, UGT1A3, UGT1A4, UGT1A6, UGT1A9, UGT2B7
